Source: Rummagene, which extracts columns of genes from supplementary tables. Genes are given as human symbols even where the study used another organism, and not in the table's order.

Genes (19): SFN CSTA KRT5 KRT6A SERPINB13 SERPINB5 BNC1 KRT17 GPC1 KRT6C COL7A1 TMPRSS11D KRT6B SLC2A1 PTHLH GRHL3 ATP1B3 DSG3 KRT14
Column: mmc8.xlsx-GOresults_SCC-epidermis_development
Caption: with genes is reported in the Table 3 (detailed information can be found at **Supplementary Materials, Appendix 7**)  Appendix 7Functional GO enrichment analysis for set of 53 genes included in the histotypic signature. The list of the GO categories in SCC associated with genes

Paper: PMC5408153
